Paper: PMC5470088
Source: Rummagene, which extracts columns of genes from supplementary tables. Genes are given as human symbols even where the study used another organism, and not in the table's order.

Column: Table1.DOCX-0-Supplemental_Table_I_Gene_Names_for_Gene_IDs_Proteins_in_IPA_Network_Supplementary_Figure_I_of_Focus_Genes_Differentially_Expressed_Between_WT_and_cMyBP-C-_-_Hearts_at_PND1
Caption: Data from pairwise analysis of PND**1**  Click here for additional data file
Genes (26): AURKA, BUB1, BUB1B, CCNA1, CCNA2, CCNB1, CCNB2, CDC20, CDC25C, CDK1, CENPE, CEP55, FBXO5, HMMR, ITGB6, KCND2, KIF11, KIF22, KIF2C, KNSTRN, PLK1, PRC1, PTTG1, SACK1D, TPX2, UBE2C
